Paper: PMC10173563
Source: Rummagene, which extracts columns of genes from supplementary tables. Genes are given as human symbols even where the study used another organism, and not in the table's order.

Column: 12885_2023_10867_MOESM2_ESM.docx-3-Target_genes
Caption: to -56, and -1,307 to + 168 were cloned from the genomic DNA of HEK**2**  Additional file 2: Supplementary Table 1. MALAT1 fusion gene prediction by ChimerSeq. Supplementary Table 2. Synthesized oligonucleotide used. Supplementary Table 3. Primers for plasmid construction. Supplementary Table 4. Primers for RT-qPCR. Supplementary Table 5. Primers for 5' RACE assay
Genes (6): CCND1 FOXS1 HPRT1 MYC PTCH1 SOSTDC1
